Paper: PMC13753672 (part 50 of 61)
Source: Rummagene, which extracts columns of genes from supplementary tables. Genes are given as human symbols even where the study used another organism, and not in the table's order.

Column: PTR-40-6154-s001.xlsx-Sheet1-Unnamed_167
Genes (573): RASL11B, NBEAL1, SPARCL1, SLA2, ADAMTS12, RTP4, MYL9, NOL4L, PRSS27, GPR39, CSRP1, UNC13C, RASSF4, EBF3, CCL5, PMVK, PRELID2, GDPD3, CDON, CHM, AQP1, COL1A1, CLDN2, LIMS2, SAMD9L, RP2, RSU1, S100A1, PHIP, TNFRSF18, SH2D3C, TM6SF1, CNTD1, CCNF, PLA1A, UPK3B, SLC1A3, ECM1, PRSS22, UBE2L6, NOTCH3, FCHO2, AFAP1L2, HMGN5, KNL1, PLXNA4, ACSL3, MTCP1, STARD10, SNED1, ECSCR, MFAP4, IFIT1, SACS, FXYD5, GPR35, LRP2BP, ANKRD1, OSR1, IFI44, KLHL28, F8, ALOX5AP, STAT2, PPP1R3C, CASP14, SELENOW, S100A11, CXCL10, CCN1, H3C14, H4C4, POSTN, HECTD2, SMC6, HYCC2, PLEKHG2, HTRA4, ADCY1, ZFP62, VGLL3, PLEKHA4, THSD7A, PAPOLB, ULBP1, TIPE1, IGIP, CLDN19, ITGB3, KRT19, PWWP3B, KIF20B, ROCK1, SOX9, ARID4B, KMT5C, NLRP2, PDE1C, ESCO1, RSAD2, PURG, EEA1, VAMP2, TCN2, HOXC13, ADRA1D, RESF1, GRIA1, GBP7, SMARCA1, SERTAD3, JAG1, ABCA4, CSDC2, XAF1, TMEM184A, NR2F2, TRIP11, NUSAP1, SEMA7A, NHSL1, CEP290, FHL2, FST, LMOD1, MAN2A1, CCL17, RBMS3, ADAMTSL4, BOD1L1, DCHS2, CD248, EBF1, MAPT, SSC5D, APOH, IRAG1, FAM169A, H2BC9, ARHGAP33, FDPS, SOHLH2, LLGL2, SCN7A, F11R, TCF4, OSTN, FZD2, TENT5B, CALML4, GBGT1, TASOR, MFAP5, ANXA2, KLK14, DHX58, CHML, PCDHGC4, NOTCH1, CYB561, TBC1D8B, UBA6, TMSB4X, SPIB, GAS2, VPS13A, FAM135B, CFAP210, SLC16A4, KCNN3, MIS18BP1, PALM3, SOD3, COL6A5, GLT8D2, SHROOM3, NUAK2, ACTG2, TSSK4, HOXA3, DEPDC1, SH3BGRL, SMC4, LCORL, SPRY1, GULP1, PPP1R1B, CRIP1, PLAU, CDC42EP2, IRF7, CCDC169, IDI1, ACTA2, NUAK1, ASPM, PTK2B, TM6SF2, PSMB9, REV3L, CHST12, LCAT, SMC2, MKI67, HSF2BP, FBLN5, GGT7, RYR1, TMEM95, TRABD2B, MSMO1, DUSP6, ENO3, CBLN3, IL34, WDR72, DEPP1, DACH2, GPR173, NHSL2, S100A10, HACD4, CELF5, MAF, PARM1, DISP2, PTN, COL5A3, ERRFI1, H1-3, FAM161A, BCL11B, PAPPA2, GBP3, RB1CC1, COL28A1, LRRCC1, EGFL7, ADAM8, MRGPRF, PIF1, ADAMTS6, SYN3, APOD, BCORL1, EPHB3, SPACA6, NREP, LCTL, CNTLN, IGF1, MX1, LIPG, CCDC39, GJA5, DPF1, TDRKH, KIRREL3, LAMB3, NPPB, GPRIN3, ABHD18, BRWD3, PLCB4, CHST3, ARNT2, GPER1, NIBAN1, LPAR4, SLC12A2, CYP11B1, GLIPR1, PCM1, PRELP, TNC, PRC1, TBXA2R, PRICKLE3, MTMR7, CASP8AP2, SUSD2, PHYHIP, GLI1, KIF18A, ESF1, FMN1, GRPR, NDRG1, VEGFD, FAM20A, COXFA4L2, MAP2K6, GJB5, HMGCS1, AACS, LDB3, SORBS2, DHCR7, LNX1, SEMA4G, ATP1B2, IFIT3, KIF21B, FXYD3, MVK, SEPTIN11, PSD4, G2E3, ARHGEF15, PCYT1B, MYL6, ADGRE5, CCL11, EFCAB3, TAFA5, SP100, ITGBL1, EDN1, AHDC1, INHBA, APOL6, OGN, NIPBL, FAT2, KLHDC8A, CENPF, GCC2, H2AC18, CENPE, LST1, ZMAT1, BNC1, KIF5A, NFIB, SQLE, DENND2D, FBN1, PLAC1, COX20, TG, MEGF6, DUSP5, TAS1R2, NRBP2, PPL, MMP9, TM7SF2, ACTA1, PDE2A, ARHGAP20, ZBTB7C, TMTC3, MT-ND6, PRUNE2, OXCT1, H2AC6, TCF7L1, NEXN, SMTN, APLN, THOC2, PPM1K, NCAM1, CCDC17, FMOD, PCOLCE2, CFAP36, IZUMO4, MEDAG, RGS11, RBM41, DLC1, ELOVL6, KLK10, ARHGAP5, THSD4, GPR88, NTRK3, ARHGAP29, CCDC88A, KRT15, HDX, EPB41L4B, REXO2, ANXA6, BAIAP2L1, CNGA2, COL8A1, CDHR1, COMP, SERPING1, SAPCD1, HMMR, ACAT2, PRICKLE1, ASPN, HOOK3, TLE2, TLR3, KLHL33, SPON2, FXYD1, TUBA1A, LGALS2, NPY4R, HEXIM2, PREX2, ITGB4, MX2, TMEM278, ADAMTS1, ROCK2, AURKA, GALNT18, TMED5, AKAP9, RINL, TUBB2B, SYCP1, STAT1, ANXA8, RNASEL, PHF19, KRT7, PPIG, TAGLN, SWT1, EHD2, MPHOSPH8, SNX32, SMIM40, COL1A2, DNAAF3, EIF5B, DBT, CARNS1, MYO9A, WNT4, MBLAC2, MTSS1, SLC18A2, SNAI2, TEC, EFNB1, SH3TC2, HAUS3, LGI4, ADD2, NDRG4, DLK1, H2BC6, ARHGEF39, AOC3, UVSSA, SYT13, TRPV1, H3C2, FNDC1, CD46, TSGA10, SFRP2, GPHA2, GLS, SVEP1, ANPEP, DDX60, YPEL4, SLC16A3, FLT3LG, TTC14, GALE, ITIH2, CLDN15, THPO, FZD5, FES, PRKG2, EGR1, TLR1, MYBL1, HYLS1, GPR17, IGF2, IKZF2, ITGA1, TRPV2, PDGFB, FHL1, NSDHL, ATOSB, CDKL5, PDZK1IP1, SMOC2, CHN2, DGKI, PTPN4, SELENOP, SPARC, LSS, ISG15, TSPAN32, CACNA1A, CHRD, ANKRD37, ID4, NR2F6, WFDC12, ATRX, CRISPLD2, SH3RF2, PLK1, RO60, STX1B, TUT4, LRRC17, SNCG, IL1RN, CYP4B1, ZNF292, CORO2B, FOXO6, BRCC3, OMD, RGS2, FAM107A, NPR3, CD74, MUC2, H2BC13, KRT13, TLCD3B, USP18, RIF1, COL3A1, ANKRD26, ZBTB20, CAV2, GPR162, TNMD, CDKL2, DZIP3, ISLR, PTMS, OLFML2B, CLDN9, FLRT2, LXN, PCDH18, OLFML3, ANKRD12, SPP1, ACSS2, TIMP3, RAB30, MGST3, ANGPT4, H2BC4, IP6K3, COL11A1, RNASE10, SMC3, TRIM29, MYADM, ZNF431, STON2, CEACAM1, EGR2, TPR, OAS2, FAR1, KCNK3, AP1S2, GNA14

Column: PTR-40-6154-s001.xlsx-Sheet1-Unnamed_168
Genes (1486): ABCC1, CSTB, GADD45G, MROH1, AKIRIN1, LYRM1, KDSR, SERPINA9, RPL7L1, ABCF2, TRMT6, MED17, ARHGEF4, SDE2, SCML4, TRMT10C, MDM2, HAX1, PLK3, CYCS, ASPSCR1, NCKIPSD, SLC2A1, GLRX5, EIF2B3, ERC2, SPRYD7, PDCD11, L3MBTL2, ABITRAM, IGSF9B, EIF3G, KRT76, ACOX2, PSMD11, OAZ1, PSMD7, DNAJB9, KRT16, CFAP298, RDH13, ZFAND2A, GTF2H4, HCCS, RELT, WASHC5, SLC35B1, UTP25, DNAH10, NGRN, PSMA4, DNAJC11, RAE1, MCRIP2, WHAMM, MRPL12, GZMM, SLC7A11, B3GALT6, MRPS7, ZNHIT3, MRPL46, GPRIN2, ATP6V0D1, AMFR, ADAT2, GOT1, KAT8, PPIE, TMEM115, NLN, PSMC1, WDR81, ASCC2, SLC66A1, HGSNAT, GPATCH4, AVPI1, OTUD3, NHLRC3, HBEGF, PCNX4, SMIM26, FIZ1, RAMP3, SERAC1, DCUN1D5, AKT1S1, PSMD2, CYB5R1, UBQLN1, SLC20A2, GRTP1, CDKN2AIP, DNMT3L, GPR137B, DCUN1D3, ACY1, RRAGA, PES1, PIM3, NR1D1, GSR, USB1, PSMC2, CCRL2, NAA80, NPC1, EMILIN2, THOP1, BID, SPTBN4, MARCKSL1, SCO2, PNPLA2, BYSL, TMEFF1, DEPDC7, TTYH2, SETD6, PPARGC1B, SGPL1, NAPA, IL20RB, NOP2, GARIN1A, PPAT, GSTA1, ADRM1, MED22, RUVBL2, PSMD12, PCID2, CHCHD4, PPCS, SEMA4D, LONRF1, SERGEF, PUS7L, LIX1, ARHGAP22, KTI12, DUSP9, FAM50A, BEND3, COQ10B, SLC26A11, SRXN1, NSUN2, UBAP1, PABPC1L, UNG, GSTP1, CERS3, SLC16A5, ADSS1, SLC16A6, NAGLU, ZNHIT2, NHP2, SLC15A4, PHOSPHO2, CHCHD1, SLC25A26, SQOR, SNRNP40, ZSWIM7, IL36G, TENT4B, PIP4K2C, PEX13, MED10, PARL, ANKMY1, MED8, CCDC86, ZWINT, RAB3IP, PLAUR, METTL13, GCH1, RELL2, E2F6, ITPA, ALS2, HYAL2, TAGAP, APOE, MAP2K2, TEDC2, POGK, PSMB5, VWCE, TBCEL, TMEM38B, RNMT, TRIM69, PDCD2, CCDC87, HSPB8, DUSP2, SLC38A7, OBSCN, MUS81, RSL1D1, COMMD2, TEX264, NRCAM, CLPTM1L, JAGN1, PRKRIP1, GHITM, IPMK, COMMD9, IL1A, GADD45B, RRS1, TIMM29, TOR2A, KCTD19, TEX2, TBC1D24, CAT, P2RY2, SLC6A8, SLC48A1, GNS, PLAA, SLC39A11, ZBTB2, NOL6, GTF2E1, FLVCR1, MIEF2, IRS2, PRDM9, KCNAB2, STK35, SSTR5, ZSCAN18, MAK16, CLNS1A, BUD31, NEK10, TOMM20, MRPS34, RND2, CCDC116, IL12RB1, HTRA1, TRUB2, DHRS7B, NFATC2IP, ZBTB24, TIGAR, IGHMBP2, ATF1, ARPC5L, S100A3, GEMIN6, KRT8, REEP6, ITPRIPL2, SMNDC1, SLC26A6, THUMPD1, EIF4EBP1, MREG, TLE1, THAP4, POLR2H, UPP1, VPS33A, ALDH3A1, HTATIP2, EXOSC1, PLIN4, AASDHPPT, SHKBP1, RHEBL1, RBM19, OPN3, DUSP18, IFRD2, CDT1, TENT5C, RCAN1, GSTA4, ATP8A2, AFG3L2, RSAD2, DOHH, MTFP1, POR, MEAK7, SIMC1, AHSA1, CARS1, NRXN2, HPDL, SNRPA1, SMG8, ATP6AP2, HOMER3, NLE1, TUBA4A, CYSTM1, MRPS10, CCT8, ABCC2, PDLIM1, MAFF, GTF3C4, GLA, DHX8, CIAPIN1, SPNS1, PIP4K2A, HSPE1, CYP1A1, ANGPTL4, SERP2, OGDHL, LAMP1, MIEF1, RHOBTB2, PLEKHF2, ABTB2, LTV1, MAOA, ERCC8, TALDO1, NUDC, NDUFAF6, PDHB, TMEM150A, AGRP, RHBDD1, CNDP2, TDG, GEMIN5, ZBTB43, HSD3B7, EXOSC4, AFG2B, MX2, CIART, PSMA5, SMN1, NME6, DYNLL2, GML, LMTK2, GPN2, PVR, PRPSAP2, PTPRJ, SNIP1, PTTG1IP, CTH, BTG2, SMCR8, NIM1K, PCDHA9, PLEKHB2, DCUN1D4, LSG1, PRELID3B, RNASEK, PTGES2, FGF21, CPM, ENPP2, TPGS1, PLB1, NT5DC3, UTP23, TAF5L, PARVB, HK2, BRI3BP, TMEM91, MFSD11, SRPX2, TBC1D17, ITPKC, CTNS, SMYD4, IFIT1, CFAP74, PSMB4, CLCN5, UCK1, SLC1A4, HAVCR2, PITHD1, CXCL10, PSMD8, AIG1, HEXA, SRFBP1, SLC16A1, PSMA6, SOAT2, CDK5R1, AMPD1, RBBP4, SERPINE1, TMEM268, PLEKHO1, CCT7, NOLC1, TREML4, GTPBP4, RNF183, TMEM154, STIP1, APBA3, ACOT13, NAGPA, UQCRQ, MCM2, ELOVL4, BOLA1, SAXO4, PDZK1, PSMC4, MED31, GRHL1, B4GALT7, CD274, ACSBG1, GPC1, LRRC59, CARD14, ST6GALNAC4, TUT1, MRPS31, SLC23A3, HYOU1, CD300A, WDR7, ATP6V0E2, RETREG2, NQO1, SWSAP1, LSMEM1, CHCHD10, EIF1AD, IFRD1, CHPF2, RNF11, UMPS, PRR13, ZSCAN10, MXD1, ABT1, LRRFIP2, ARV1, SLC16A11, ATF6, GSTM1, GTF2H1, UBB, ZMYND10, TBKBP1, PANX1, MFAP3L, ZC3H10, MTFR1L, ELP5, ORMDL1, NDFIP2, SLC25A19, TESK1, DNAAF2, IGF2BP2, CRCP, SEPHS2, TRIB3, NIF3L1, GSTA5, PACC1, DDX31, HELQ, CUTC, GSS, GBE1, TIMM50, FTSJ3, WFDC3, CSRNP1, ABCB9, TIPARP, CNBP, ORC2, CELSR1, TMED1, NAV3, CTSK, FXR2, FAM174C, USP31, HMGXB3, TLCD2, ZSCAN20, CDPF1, EIF1, UFSP1, ZSWIM4, TACO1, SMAD1, SLC35E3, CEBPB, PSMD14, CHD5, MRPS22, ATP6V1C1, MED28, THOC5, GGA2, TFCP2L1, ABCC4, RARS1, PEX16, NFKBIL1, PPAN, MRTO4, FKBP4, ATF4, QDPR, HDC, DNAJA2, MACIR, BAG1, PCSK4, DGAT2, SLC25A44, HAGH, ZNF394, NGF, CITED1, SGSM3, SLC30A1, HSPBP1, SNTA1, RMP64, FAM220A, ERN1, NKAIN1, GLMP, SPRING1, KRT6A, CTDP1, MLX, METTL22, SLX9, SLC40A1, PLIN2, LAYN, HEATR1, BANP, SLC25A38, SAP30, EIF6, BAG3, ABCB6, SERPINF2, TEX10, ANKRD66, TMEM238, DUSP12, MCOLN1, REPIN1, STRAP, VAT1, PDPN, SCO1, TOM1, PTRH1, PLA2G12A, BLVRB, ZPR1, SLC11A2, MRPS30, NCBP1, PRPF3, PSPH, NOP16, MFSD1, BAMBI, SAYSD1, CDCA7, EEF1A2, TOR1A, CRY1, TMEM140, ATP6V1G1, TRAF6, SLC20A1, PRPSAP1, PARS2, ALG1, PRPF4, C1QBP, PAK1IP1, UBE2G2, CEBPA, PYCR2, SERPINI1, PPARD, ARMC7, RBM38, PDE12, FBXO2, TCN1, ASGR1, NUP50, VPS11, PTP4A1, ZFAND5, IER5, ATG101, YJU2B, TDRD6, PSMC5, PRDX6, MRPL38, AZIN1, UBC, ZXDC, CGAS, TPD52, RAB11FIP1, ZMYND19, ZNRD2, SLC22A4, SPRYD4, DUSP6, SLC3A2, MRPL3, SLC19A1, HUS1, ODC1, RAB5IF, NUDT15, IRAK2, PIAS4, LPIN2, KANSL2, ZDHHC18, KAT14, NEURL3, GLUL, RANBP9, RAD23B, RPAP2, SYN1, MAGOH, NPLOC4, HMGCS2, LRFN4, NKIRAS1, MRPS6, CCDC51, H2AJ, FTL, MSMP, DDIT3, NOCT, TCIM, SNX8, WDR73, GON7, SF3B4, SLC12A9, DYRK3, WFS1, ITGA7, TSKU, SLC5A6, SPRY4, HMOX1, HMGA1, RPUSD3, GNL3, ITPRID2, HYAL3, ANKRD9, HSCB, XDH, SDCBP2, CERS1, BTG3, UPK1A, DOT1L, SLC8B1, CLP1, OIT3, RAB33A, MMP3, PKDCC, DVL2, BBLN, TRMT61B, CPT1A, BTG1, RUSC2, GPATCH3, ETHE1, DCAF12, ARHGAP44, WDR18, STX3, CCNO, TMEM158, RAP1GAP, TRMT61A, ATAD3A, NOC3L, XPOT, STAC3, NOL10, ASTE1, BDKRB2, ZBED5, TNFRSF12A, PELO, TYMP, TECTA, MYBBP1A, RAB20, PTGR1, TTN, LGR6, HSPA4, AATF, RPP14, PHF7, EIF3B, GSTO2, TBC1D2, MAPK6, CDV3, GSTO1, RIOK2, FBXO33, COX5A, GRHL2, ABHD6, PUS1, VWF, EAF1, RAD9A, LEMD2, CDCP1, WDR55, ANAPC7, VCP, METTL6, INSL6, BLOC1S4, GDPGP1, IL17F, MFSD2A, CYB5A, DNAJA3, GALNT11, ATP6V0C, GTF2F2, EXOSC5, ACOD1, ZBTB3, PGD, ZBTB39, GRPEL1, USH1C, TAF6L, EFNA1, HSDL1, BUD23, LGALS3, LRRC8B, ATP6V1F, PHLDA1, AEN, POLR1E, FEN1, COA7, MOCOS, VPS26A, DUSP3, PLA2G4A, FLCN, H3C11, PLCXD2, PSMG3, SYF2, HSPA1B, VPS26C, TXNDC2, EPDR1, SPRY2, HSPBAP1, DCAF13, RNF19B, DEDD2, DDN, ETV5, LARP1B, QRSL1, GSTA2, PTPRN, TATDN2, ATP6V1A, SNX11, NPHS1, DET1, MOSPD1, GRAMD2B, BNIP5, TIMM10, PRDM4, VPS8, WDR3, COMMD4, RRP15, PEX12, TGM3, RWDD4, BHLHE40, RCC1L, NR1D2, B3GNT2, RRN3, KPNA1, DOCK9, TOPORS, ZCCHC10, NGDN, TOLLIP, GSTA3, SBK1, PRDX1, ZXDA, POLR1B, MAFG, NUBP2, LY96, GADD45A, MED29, EIF2S1, PGRMC1, HOXB4, KLF5, KCMF1, TSPAN12, TXN2, BCCIP, LBHD1, RIOX1, KLC2, SAC3D1, DRC9, FASTKD4, PMM1, THEM4, CATSPERD, TMEM185B, PLET1, KBTBD2, BEND6, YRDC, MRPS18B, GABARAPL1, NFE2L2, PINX1, ZSWIM1, PDE2A, DNAJA4, RTN4IP1, DUSP16, SLC39A6, KLHL21, ZC3HC1, SRPK1, NOL9, RPS6KA2, ALKBH2, VMA12, FARSA, DUS4L, LSM1, ARIH2, LCMT2, ABHD12, MMEL1, SLPI, STMN4, CCDC117, PSMA2, GGCT, CILK1, OSTM1, HGH1, MYH11, CYP2U1, TSPAN5, SORCS2, CSF1R, CLN5, CCNJ, CMSS1, NYX, ME1, RNH1, SENP3, GAA, KLHL41, PWP1, LIF, TIMM8B, CLN8, SH3BP2, DNAJB2, TRIM37, OLFM1, SLC1A2, MTRR, WDR12, SLC25A25, PEX11A, BPNT1, ZSCAN12, MON1A, RNF225, TMEM179, TXNRD1, GPRC5A, LAMC2, RRP9, FNIP2, LTA, ABI3, CCDC124, GABARAPL2, PGAM2, DUSP5, NOA1, EEF1AKMT4, EBNA1BP2, SIAH2, EIF3D, PIM1, MSANTD3, TDRP, RPA1, MSANTD4, WRAP73, PTGS2, GPAT3, ICA1, B3GALT4, GDAP1L1, DDX39A, ELFN1, PSMD6, DNASE2, ANGPTL6, SLC16A13, HSPA4L, FAF1, SDAD1, EIPR1, TCF23, NEURL2, TFPT, GDE1, HYAL1, PATL1, ELMO1, XPC, TBPL1, CBR3, PDE4D, DHPS, INIP, ATP1B3, HMGA2, AKIRIN2, TMX2, NLRP3, ERO1B, TIMM13, OLR1, MRPL43, PROCR, ITGB7, IMP4, PIN1, PNO1, LPO, EXOSC3, NLRC3, HSPA1A, OASL, BCL10, ENDOG, TXNRD3, JADE3, PSMD3, TMC8, WDR89, TEX14, MEF2B, DPP7, CNBD2, CNPPD1, KLF11, GET3, ABHD4, SDHAF1, ACTR5, ARL4D, TOMM34, ATIC, DDX18, PSMB7, PDE1B, ORAI2, CLPP, EMC6, PTGES3, MTIF3, PWP2, ATG14, ESD, ZBTB17, SLC11A1, TTLL7, GAREM2, TTC1, CHAC1, PSMA7, ADGRA1, UVRAG, TMEM192, POLR3E, DDX28, PARVG, WDR5, VAC14, SGMS2, WDR74, VGF, NIP7, CTSD, FASTKD2, SHTN1, SSX2IP, MOAP1, RAN, UBE2O, RASGEF1B, CCL5, TRMO, TOB2, RPP40, ITGB1BP1, IRF2BP2, ARMCX6, CDC34, DUSP4, NAPB, HTR2A, ADH7, INSYN1, AMIGO1, DDRGK1, ITGB2, RRAGC, ADH5, TTC27, USP20, CCDC137, PARD6B, AARS1, BATF3, CBR1, FUCA2, NTMT1, PSMB3, MRPL2, IRX2, WBP2, SLC35H1, CBLL1, MRPS18A, GDNF, AKIP1, MUL1, PSMD1, CIAO3, ATP6V0B, NEU1, SLC39A4, ZFPM1, PIK3R5, PRMT7, GIPC2, ASF1A, ANKRD33B, PHOSPHO1, PECAM1, ADPRM, HILPDA, FOSL1, CHD7, SLC19A2, BRD2, NUDT6, POLR2G, SLC16A10, TWNK, NKRF, DPH2, RNF115, MRPL44, PDHX, CNGA3, ATG9B, ATP23, YARS2, LRP8, FGFR1, FASTKD3, UBE2F, TSR3, RIBC1, PRAM1, PADI2, LIN52, FAM171B, ZBTB21, DBR1, PRMT6, UTP18, COG8, UTP4, PEPD, DUSP10, SRM, GCLC, FOXRED1, MCTS2, SNRPB, TMT1B, CTSZ, PSMD4, AAR2, EEF1E1, GRPEL2, UQCC1, LETM1, BAIAP3, NXT1, ALAS1, SURF2, TNFRSF21, CLCN7, RPP38, TCF7, COX10, GPR19, LRRC47, PSMC3, FEM1B, NNAT, MYLK2, FRAT2, PRTG, IFIT2, PTGS1, BLOC1S2, CHCHD2, CFAP161, TMEM120A, CADM4, CEP76, ACADL, WIPI2, MMD, TIMMDC1, RENBP, ARL4C, RITA1, GRK1, SOD1, CIPC, URB1, SHQ1, CTSB, TEAD4, NOP9, PLEKHA3, BRI3, HNRNPAB, SLC35F6, GUK1, NOP56, TBL3, SORD, TGIF1, MRPL45, OGG1, AMDHD2, SMYD3, ORMDL3, MPZL3, WDR4, DTX4, TXNL1, CD68, MAFK, SNX30, BRF2, MED18, CNTF, CLBA1, HKDC1, GNPDA1, PIGW, POLR3A, DHX37, BCL2L15, CCT3, SLC6A9, DERPC, MIEN1, SLC17A5, IER3, LYSET, CIB1, ETV4, TYRO3, TRIM29, NMT1, INTS11, TMA16, WNT9A, PTPRE, BRME1, TECPR1, SUMF1, MICU1, PSMA1, EIF5, NOMO1, THUMPD3, HSPH1, MTF1, CRYAB, ANGEL1, MRPL16, PCGF6, SCAMP1, TXNL4A, PSMD13, DLGAP1, ATP6V1B2, SLC43A2, SHMT1, ATP13A4, FGFBP1, SLCO4A1, IMP3, CCDC43, NAA25, SIRAL1, PRR7, ADI1, CALR3, ATF3, SURF6, STARD5, PSMB6, TARBP1, NDUFAF1, FOSB, EPB41, PPP1R15A, ESAM, SQSTM1, CD300LB, DNAJB1, SLC25A37, ORAI1, NIFK, CMTR2, UTP15, MEP1A, LRPPRC, MRPL10, FITM2, RXYLT1, YPEL5, OSGIN1, USP10, ATP1A3, TSFM, GFER, WDR75, CREG1, HVCN1, VASH2, DCTD, CD63, SLC25A33, RBM15, OPTN, DUSP1, SMURF1, ENTPD5, NR2C2AP, SGF29, GDPD1, ABHD3, SLC35E4, SACK1H, DNPH1, MTLN, PNKP, LRRC14B, LRRC8D, INTS12, ETS2, EIF4A1, ANGPTL2, MMP10, RND1, MRPL22, PSMD5, LZIC, MAST1, NOC2L, KCTD13, SPG21, MRM3, ATP6V1D, TIMM23, KNOP1, EFCAB6, PLPBP, COMMD6, MLKL, ZFYVE26, TSR1, UQCR10, PRRG4, CDK2AP2, DNAJA1, ACKR2, COMTD1, CCNF, MED26, ABL2, LPIN3, THEM6, MYOM1, SMOX, USP39, CRABP2, MANBA, RSL24D1, HSF2, JTB, UTP14A, FOS, UTP20, IBA57, RPUSD2, BAX, SIN3B, TOMM5, CFAP300, POLE4, FTH1, CTSL, NARS1, NFKBIB, MFSD6, NUP54, FAM13A, TRIM36, LRRC24, HIF1AN, STBD1, COASY, FSD1, UBTD1, GRWD1, PDCD2L, VWA1, NECTIN1, NEDD4L, NUFIP1, MTG2, DMRTA2, ALG3, LHFPL2, MTA2, SMIM3, ISG15, TBCB, KLHL11, IFI30, SLC10A3, CTSA, TAF4B, HDHD5, ARL8B, ERLIN1, LGALS8, OSER1, VPS37B, PGAM5, ALOXE3, TEFM, PRUNE1, GBA1, CSRNP2, PDSS2, DDX27, HMGCL, COPRS, RIPK1, HEXB, SMG5, MMP13, UAP1L1, DDX21, PCBP1, ALS2CL, PPA1, EPS8, TMEM202, LAMA3, IDE, RIOX2, TAF1C, GCLM, SLC22A23, LEPROTL1, YKT6, ALDH8A1, RAB43, FYB1, GALM, PSMA3, HSPA14, DDX54, SEMA7A, AFG2A, SINHCAF, TAF7, IFITM10, SLC61A1, AMPD3, LAPTM4B, METTL16, RRP12, HACD3, SAR1B, TRNP1, ATP6V1H, WRNIP1, SAT1, RPS19BP1, ACOT2, CDH23, TXN, PHF5A, VPS18, HSPD1, SPIRE1, ARFGEF2
